Paper: PMC12068284
Source: Rummagene, which extracts columns of genes from supplementary tables. Genes are given as human symbols even where the study used another organism, and not in the table's order.

Column: thnov15p5826.nxml-Table_1-Gene
Genes (6): MMP9, IL10, GAPDH, KYNU, VEGFA, IDO1
